Gene lists read by software from the paper's tables and supplementary files (Rummagene). Names were converted to human gene symbols, whatever the organism studied; row order is not kept.

Genes (6): SLC11A2, GAPDH, PTGS2, MAP1LC3B, GPX4, ATG5
Column: WJG-30-2143.nxml-Table_1-Gene

Paper: PMC11045481
